Paper: PMC13678984
Source: Rummagene, which extracts columns of genes from supplementary tables. Genes are given as human symbols even where the study used another organism, and not in the table's order.

Column: v1.xml-Table_1-Gene_name
Genes (24): RET TDP1 JAK2 PDGFRB ABCG2 AURKB HDAC6 SLK LYN SRC MET ABL1 FLT3 MAPT BTK LCK KCNH2 KDR JAK3 EGFR STK10 FGFR1 GAK DDR1

Column: 10020_2026_1559_MOESM1_ESM.pdf-5-N_2566
Genes (10): DRD2 FLT3 ABL1 MAPT RET KCNH2 PDGFRB KDR TDP1 EGFR

Column: 10020_2026_1559_MOESM1_ESM.pdf-5-N_2510
Genes (10): HTR2A CHRM2 DRD2 ADRA1A CHRM3 CHRM1 PTGS1 PTGS2 HRH1 HTR1A
